Paper: PMC3756660
Source: Rummagene, which extracts columns of genes from supplementary tables. Genes are given as human symbols even where the study used another organism, and not in the table's order.

Column: v1.xml-Table_2-Plasma_protein
Genes (7): A2M APOA4 APOE CLU HP MBL2 TTR
